Source: Rummagene, which extracts columns of genes from supplementary tables. Genes are given as human symbols even where the study used another organism, and not in the table's order.

Genes (1121): ABCA1 ABCA10 ABCA5 ABCA6 ABCC1 ABCC4 ABL2 ABR ACACB ACADM ACAP2 ACBD6 ACER2 ACTR3 ACTR6 ADAM17 ADAM22 ADAM32 ADAMTS6 ADAMTSL1 ADD3 ADGRA3 ADGRB3 ADGRE2 ADGRL3 ADIPOR2 ADNP ADPGK AFDN AFF1 AFF2 AFG2A AFTPH AGGF1 AGK AGO4 AGTPBP1 AHI1 AHSA1 AKAP1 AKAP11 AKAP12 AKAP7 AKR1E2 ALMS1 AMBRA1 AMD1 AMY2B AMZ2 ANAPC7 ANK3 ANKRD11 ANKRD12 ANKRD17 ANKRD36C ANKRD44 ANKS4B ANO5 ANXA4 AP3B1 AP3S2 APLF APLP2 APPL1 AREL1 ARFGAP2 ARFGEF1 ARHGAP10 ARHGAP28 ARHGAP32 ARHGAP35 ARHGAP5 ARHGAP8 ARHGEF12 ARHGEF7 ARID1B ARIH1 ARIH2 ARPC1B ARPC2 ARPIN-AP3S2 ASAP1 ASH1L ASH2L ASPHD1 ATAD1 ATAD2 ATAD2B ATAD3B ATE1 ATF2 ATF6 ATG7 ATL2 ATM ATP10B ATP11B ATP23 ATP2A2 ATP5PD ATP6V1E1 ATP8A1 ATP8B1 ATP9A ATP9B ATRX ATXN1 ATXN10 ATXN2 ATXN7 AURKA AUTS2 AXL B3GLCT B4GALT6 BACH1 BANP BARD1 BAZ2B BIRC6 BKGD BMAL2 BNC2 BNIP2 BPTF BRAF BRD10 BRF1 BRIP1 BROX BRWD1 C1orf116 C3orf52 CACTIN CACUL1 CAMK2G CAMKMT CAMSAP1 CAPNS1 CAPRIN1 CAPZA1 CARF CARHSP1 CARM1 CARMIL1 CARNMT1 CASP10 CASP8AP2 CBFA2T2 CBFB CBL CBR4 CCDC134 CCDC146 CCDC149 CCDC180 CCDC7 CCDC88A CCDC91 CCSER1 CCT3 CCT4 CD109 CD38 CD46 CDC14A CDC14B CDC25C CDC42 CDC42BPB CDCA7 CDK12 CDK13 CDK19 CDKAL1 CDR2 CEACAM5 CEP128 CEP162 CEP20 CEP72 CEP85L CEP89 CEPT1 CERS6 CES2 CFTR CGAS CHD1 CHD2 CHD6 CHD7 CHD9 CHN1 CHST15 CIRBP CLASP1 CLEC16A CLIP1 CLIP4 CNOT10 CNOT2 CNOT7 CNTRL COG5 COL5A1 COMMD1 COP1 COX5A CPQ CPT1A CRAMP1 CREB3L1 CREBBP CRIM1 CRPPA CSDE1 CSE1L CSF2RB CSNK1A1 CSNK1G1 CSPP1 CTBP1 CTBP2 CTDSPL2 CTNNA1 CTNNB1 CTNNBIP1 CTSZ CYP20A1 DACH1 DCAF5 DCBLD1 DCBLD2 DCTD DCUN1D4 DDI2 DDX46 DDX50 DENND1A DENND3 DENND4A DENND4C DENND5B DEPDC5 DGKD DGKE DGKH DHDDS DHRS3 DHX16 DHX35 DIPK2A DIS3L DISC1 DLG1 DMBT1 DMC1 DMXL2 DNAAF11 DNAAF9 DNAH14 DNAJC1 DNAJC3 DNM2 DNM3 DOCK11 DOCK6 DPP10 DPY19L1 DRAM1 DROSHA DYNC2LI1 DYRK1A DZIP3 EDEM3 EDIL3 EEF2K EFCAB14 EFR3A EHBP1 EHMT1 EIF2A EIF2AK1 EIF3B EIF3D EIF3M EIF4B EIF4G3 ELF1 ELF2 ELL2 ELP3 EMC2 ENC1 EP300 EPB41 EPB41L2 EPB41L4B EPB41L5 EPCAM EPHB2 EPHB4 EPS15 EPS8 ERC1 ERCC6L2 ERGIC1 ERGIC2 ERI1 ERI3 ERICH1 ERMARD ERMP1 ESYT2 ETNK1 EVI5 EVPL EXOC5 EXOC6 EXOSC1 EYA3 EZH2 FAF1 FAM117B FAM120B FAM13B FAM168B FANCA FANCL FARP1 FARP2 FASTKD1 FAT1 FBLN1 FBXL13 FBXL5 FBXO11 FBXO9 FBXW8 FCHO2 FCHSD2 FCSK FDFT1 FGD4 FHDC1 FHIT FIP1L1 FLVCR1 FMN1 FNDC3B FNTA FOCAD FOXK2 FOXN2 FOXN3 FOXP1 FRMD4A FRYL FUT8 FXR1 GAB1 GABPB1 GALK2 GANAB GART GAS7 GDA GDAP2 GFM2 GFPT1 GGA3 GGCX GGPS1 GIGYF2 GLCCI1 GLI3 GLIS3 GMDS GMPS GNPTAB GOLGA4 GOLM2 GON4L GOSR1 GPBP1L1 GPR137B GSDMB GSK3B GSPT1 GSTA1 GTF2E1 GTF2H3 HACE1 HAUS6 HDAC9 HECTD1 HECTD4 HERC4 HERPUD1 HIBADH HIKESHI HINFP HLA-A HMBOX1 HMGCL HMGCS1 HNRNPA2B1 HOOK3 HP1BP3 HPS5 HSD17B12 HSPA9 HSPE1 HSPG2 HUWE1 IARS1 IBTK ICE2 IFI30 IFT38 IFT43 IGSF5 IL13RA1 IL4R IL6ST INO80 INTS2 INTS6L INTU IPO11 IPO9 IQCM IRAK3 ITCH ITGA1 ITGA7 ITGAL ITLN2 ITPA ITPR2 ITSN2 KANK1 KANK2 KANSL1 KANSL2 KAT6B KAT7 KATNA1 KCTD3 KDM1B KDM4C KDM5A KDM6A KDM8 KHDRBS1 KIAA0319L KIAA1191 KIF13B KIF16B KIF20B KIF2C KLHL24 KLRC2 KMT2C KMT2E KMT5B KPNB1 KREMEN1 KTN1 L3MBTL4 LACTB2 LAMA2 LARGE1 LARP1B LARP4 LARP4B LATS1 LCLAT1 LDLR LDLRAD3 LEFTY2 LEMD3 LGR4 LIFR LIMK2 LIN9 LMBR1 LMF1 LNPEP LNPK LNX2 LPAR1 LPGAT1 LPP LRBA LRCH1 LRCH3 LRP6 LRPPRC LRRFIP1 LRRFIP2 LRRK1 LSM14A LSM8 LYPLAL1 LYST LZIC MAD1L1 MAGI1 MAGI3 MAMDC2 MAN1A2 MANBA MAP2K1 MAP3K13 MAP3K4 MAP4 MAP4K3 MAPK8 MARK3 MARK4 MBD2 MBOAT1 MBOAT2 MCFD2 MCM3AP MCM6 MCTP2 MCUB MDFI ME3 MEF2C MEMO1 MET METTL25 MFN1 MGAT5 MGRN1 MGST2 MIA2 MICU1 MID2 MIER1 MIGA1 MIMS1 MINDY3 MIPOL1 MKLN1 MLLT3 MOB1A MPND MPRIP MROH7 MRPL22 MRPL47 MRRF MT1H MT1X MTA3 MTMR1 MTMR12 MTMR3 MTO1 MTRF1 MTUS1 MUC20 MYCBP2 MYO1E MYO5B MYOCD MYSM1 N4BP2L2 NADK2 NAPB NAPEPLD NARS2 NAXD NBAS NCBP3 NCOA1 NCOA3 NCOR2 NDFIP2 NDRG3 NDUFS4 NECTIN3 NEDD4L NEK11 NEK4 NF1 NFE2L2 NFIX NFX1 NFYB NHLRC2 NLK NMD3 NOM1 NOPCHAP1 NPEPPS NPHP1 NPHP4 NPNT NR1D2 NR2C2 NR5A2 NRIP1 NSD2 NSD3 NSMCE2 NSMCE4A NSUN2 NT5C2 NUDT10 NUP153 NUP205 NUP54 NUP98 OGA OGDH OPHN1 ORC5 OSBPL9 OSTC OTUD4 OTULIN OXCT1 PACSIN2 PAFAH1B2 PAG1 PAK1 PALS1 PAN3 PAPOLA PAPSS1 PARD3B PARP4 PASK PATJ PBRM1 PCCA PCM1 PCMT1 PCMTD1 PCNX1 PCNX2 PCSK6 PDCD11 PDCD4 PDE3A PDE4D PDE5A PDE8A PDHX PDIA3 PDK1 PDS5A PDSS2 PEAK1 PER2 PEX1 PEX13 PFKFB4 PGAP3 PHACTR2 PHACTR4 PHC3 PHF14 PHF20 PHF21A PHF7 PHIP PHKB PHLPP2 PIAS1 PIAS2 PICALM PIGP PIGR PIK3C2A PIK3C2B PIK3C3 PIK3R1 PIK3R3 PIP5K1A PIP5K1C PKP4 PLCE1 PLCG2 PLCL2 PLEKHH2 PLPP1 PLSCR4 PLXNA2 PLXNC1 PMS1 POC1B POF1B POGZ POLE2 POLI PPA1 PPARG PPFIA1 PPFIBP2 PPIG PPM1D PPP6R3 PRDM2 PRELID2 PREX1 PREX2 PRH1 PRIMPOL PRKACB PRKAR1B PRKCA PRKCB PRKG1 PRORP PROX1 PRPSAP2 PRR5L PRRC2C PRUNE1 PSD3 PSEN1 PSMA4 PSME3 PSME3IP1 PSME4 PTBP2 PTBP3 PTCD3 PTER PTGES3 PTK2 PTP4A2 PTPN12 PTPN22 PTPN4 PTPRA PTPRG PTPRK PTPRM PUM1 PWWP2A R3HDM2 RAB1A RAB27A RAB3IP RAB5A RAB6A RAB7A RABGAP1 RACGAP1 RAD18 RALBP1 RALGAPA2 RANBP17 RAP1B RAPGEF2 RASA3 RASGRP1 RASSF3 RAVER2 RBBP8 RBFOX3 RBM12 RBM23 RBM39 RBM41 RBM5 RBPMS REPS2 RERE RGS12 RHBDD1 RICTOR RILPL1 RMDN2 RMDN3 RNASEH2B RNF13 RNF216 RNF217 RNF24 RNF34 RNGTT ROCK2 RPL14 RPN2 RPRD1B RPS5 RPTOR RRAS2 RRP7A RSF1 RSL1D1 RUNX1 RUNX2 RYK SAFB SAMD12 SAMHD1 SANBR SASH1 SATB1 SATB2 SBDS SBNO1 SCLT1 SCMH1 SDHA SEC11A SEC22A SEC31A SEC61A1 SEC62 SEC63 SEL1L3 SELENOI SENP6 SEPSECS SERGEF SERINC3 SESTD1 SETBP1 SETD2 SETDB2 SF3B3 SFMBT2 SH3PXD2A SIDT1 SIN3A SIPA1L1 SIPA1L2 SIPA1L3 SKA3 SLC12A2 SLC15A4 SLC19A2 SLC22A3 SLC25A13 SLC25A26 SLC26A3 SLC37A3 SLC38A1 SLC4A4 SLC4A7 SLC7A6 SLC8A1 SLCO4A1 SLF2 SLMAP SLTM SMARCC1 SMC5 SMG1 SMOC2 SMYD3 SND1 SNX13 SNX2 SNX25 SNX27 SNX5 SNX7 SOBP SOD2 SORBS1 SOS2 SOX13 SP140L SPAG1 SPAG16 SPAG9 SPAST SPATS2 SPECC1 SPECC1L SPG11 SPG7 SPIDR SPPL2A SRBD1 SRP54 SRPK1 SRPK2 SRSF4 SSBP2 SSH2 ST7L STAG1 STAMBPL1 STIL STIP1 STK35 STK38 STK39 STK4 STON1-GTF2A1L STRN3 STX16 STXBP4 STXBP5 SUCLG2 SUCO SULT1A2 SUSD1 SUSD6 SYNJ1 TAB2 TACC1 TAMM41 TANC1 TANK TARS3 TASOR TASOR2 TASP1 TAX1BP1 TBC1D1 TBC1D12 TBC1D22A TBC1D31 TBCD TBCK TBPL1 TCEA3 TDRD3 TEP1 TET1 TET3 TEX2 TFEC TFPI TFRC TGFB1 TGFBR1 TGFBR2 THADA THAP4 THSD1 THSD4 TIA1 TIMMDC1 TJP1 TLCD4 TLK2 TM7SF3 TMCC1 TMED2 TMEM116 TMEM131 TMEM135 TMEM245 TMEM268 TMEM38B TMEM59 TMEM71 TMOD2 TMPRSS2 TMTC1 TNXB TOLLIP TOP6BL TOPBP1 TOX TP53BP1 TPM3 TPT1 TRABD2A TRAPPC6B TRAPPC9 TRIM37 TRIM69 TRIO TRIP12 TRIQK TRMT2B TRMU TRPM7 TSEN2 TSHZ1 TSLIG1 TSPAN15 TSPAN3 TTBK2 TTC28 TTC3 TTC33 TTLL1 TUBG1 TUBGCP4 TULP4 TYW1B UBA2 UBAP2 UBE2D2 UBE2F UBE2G1 UBE2Q2 UBE3A UBE3C UBE3D UBQLN1 UBR4 UBR5 UCK2 UFSP2 UGGT2 UGP2 UMPS UNC13B UQCC1 URI1 USP1 USP28 USP3 USP31 USP33 USP34 USP53 USP7 USP8 USPL1 UTY UXS1 VAPA VAPB VAT1 VAV3 VIL1 VIRMA VMP1 VPS13A VPS13B VPS13C VPS35L VPS37A VPS50 VRK1 VTA1 WDFY1 WDFY3 WDR20 WDR26 WDR37 WDR41 WDR7 WHAMM WWC3 WWP1 WWTR1 XPNPEP3 XPO1 XPO6 XPR1 XRN1 XRN2 YAF2 YAP1 YEATS2 YIPF6 YTHDC2 YTHDF1 YY1AP1 ZBTB20 ZBTB35 ZBTB38 ZBTB8A ZC3H12C ZC3H7B ZCCHC4 ZCCHC7 ZDHHC20 ZDHHC4 ZEB1 ZFAND4 ZFHX3 ZFPM2 ZFR ZFY ZFYVE1 ZFYVE16 ZFYVE26 ZMYM2 ZMYND11 ZMYND8 ZNF133 ZNF208 ZNF215 ZNF236 ZNF268 ZNF346 ZNF451 ZNF462 ZNF483 ZNF510 ZNF544 ZNF562 ZNF566 ZNF569 ZNF586 ZNF587 ZNF608 ZNF611 ZNF626 ZNF638 ZNF644 ZNF727 ZNF737 ZNF800 ZNF827 ZNFX1 ZNRF2 ZRANB1 ZW10 ZZZ3
Column: 41598_2024_71465_MOESM8_ESM.xlsx-Table_S6_3-gene

Genes (991): ABCA1 ABCA10 ABCA5 ABCA6 ABCC1 ABCC4 ABL2 ABR ACACB ACADM ACAP2 ACBD6 ACER2 ACTR3 ACTR6 ADAM17 ADAM22 ADAM32 ADAMTS6 ADD3 ADGRA3 ADGRB3 ADGRE2 ADGRL3 ADIPOR2 ADNP ADPGK AFDN AFF1 AFF2 AFG2A AFTPH AGGF1 AGK AGO4 AGTPBP1 AHI1 AHSA1 AKAP1 AKAP11 AKAP12 AKAP7 AKR1E2 ALMS1 AMBRA1 AMD1 AMY2B ANAPC7 ANK3 ANKRD12 ANKRD17 ANKRD36C ANKRD44 ANO5 ANXA4 AP3B1 AP3S2 APLP2 APPL1 AREL1 ARFGAP2 ARFGEF1 ARHGAP10 ARHGAP28 ARHGAP32 ARHGAP5 ARHGEF12 ARHGEF7 ARID1B ARIH1 ARIH2 ARPC2 ARPIN-AP3S2 ASAP1 ASH1L ASH2L ASPHD1 ATAD1 ATAD2 ATAD2B ATE1 ATF2 ATF6 ATG7 ATL2 ATM ATP10B ATP11B ATP23 ATP2A2 ATP5PD ATP6V1E1 ATP8A1 ATP9A ATP9B ATRX ATXN1 ATXN10 ATXN2 ATXN7 AURKA AUTS2 AXL B3GLCT B4GALT6 BACH1 BANP BARD1 BAZ2B BIRC6 BKGD BMAL2 BNC2 BNIP2 BPTF BRAF BRD10 BRF1 BRIP1 BROX BRWD1 C1orf116 C3orf52 CACTIN CACUL1 CAMK2G CAMSAP1 CAPNS1 CAPRIN1 CAPZA1 CARF CARHSP1 CARM1 CARMIL1 CARNMT1 CASP8AP2 CBFA2T2 CBFB CBL CBR4 CCDC134 CCDC146 CCDC149 CCDC88A CCDC91 CCSER1 CCT3 CCT4 CD109 CD38 CD46 CDC14A CDC14B CDC25C CDC42 CDC42BPB CDCA7 CDK12 CDK13 CDK19 CDKAL1 CDR2 CEP128 CEP162 CEP20 CEP72 CEP85L CEP89 CEPT1 CERS6 CES2 CFTR CGAS CHD1 CHD2 CHD6 CHD7 CHD9 CHST15 CIRBP CLASP1 CLEC16A CLIP1 CLIP4 CNOT10 CNOT2 CNOT7 CNTRL COG5 COL5A1 COMMD1 COP1 COX5A CPQ CPT1A CRAMP1 CREB3L1 CREBBP CRIM1 CRPPA CSDE1 CSE1L CSF2RB CSNK1A1 CSNK1G1 CSPP1 CTBP1 CTDSPL2 CTNNA1 CTNNB1 CTNNBIP1 CYP20A1 DACH1 DCAF5 DCBLD1 DCBLD2 DCUN1D4 DDI2 DDX46 DDX50 DENND1A DENND3 DENND4A DENND4C DENND5B DEPDC5 DGKE DGKH DHDDS DHRS3 DHX16 DHX35 DIS3L DISC1 DLG1 DMBT1 DMC1 DMXL2 DNAAF11 DNAAF9 DNAH14 DNAJC1 DNAJC3 DNM2 DOCK11 DOCK6 DPP10 DPY19L1 DRAM1 DROSHA DYNC2LI1 DZIP3 EDEM3 EDIL3 EEF2K EFCAB14 EFR3A EHBP1 EHMT1 EIF2A EIF2AK1 EIF3B EIF3D EIF3M EIF4B EIF4G3 ELF2 ELL2 ELP3 EMC2 ENC1 EP300 EPB41 EPB41L2 EPB41L4B EPB41L5 EPCAM EPHB2 EPHB4 EPS15 ERC1 ERCC6L2 ERGIC1 ERI3 ERICH1 ERMARD ERMP1 ESYT2 ETNK1 EVI5 EXOC5 EXOC6 EXOSC1 EYA3 EZH2 FAF1 FAM117B FAM120B FAM13B FAM168B FANCA FANCL FARP1 FARP2 FASTKD1 FAT1 FBLN1 FBXL13 FBXL5 FBXO11 FBXO9 FBXW8 FCHO2 FCHSD2 FCSK FGD4 FHDC1 FHIT FIP1L1 FLVCR1 FMN1 FNDC3B FOCAD FOXK2 FOXN2 FOXP1 FRMD4A FRYL FXR1 GABPB1 GALK2 GANAB GART GAS7 GDA GDAP2 GFM2 GFPT1 GGA3 GGCX GIGYF2 GLCCI1 GLI3 GLIS3 GMDS GMPS GNPTAB GOLGA4 GOLM2 GON4L GOSR1 GPBP1L1 GPR137B GSDMB GSK3B GSPT1 GTF2E1 GTF2H3 HACE1 HAUS6 HDAC9 HECTD1 HECTD4 HERC4 HERPUD1 HIKESHI HINFP HMBOX1 HMGCL HMGCS1 HNRNPA2B1 HOOK3 HPS5 HSD17B12 HSPA9 HSPG2 HUWE1 IARS1 IBTK ICE2 IL13RA1 IL4R IL6ST INO80 INTS2 INTS6L INTU IPO11 IPO9 IRAK3 ITCH ITGA1 ITGA7 ITGAL ITPR2 ITSN2 KANK1 KANK2 KANSL1 KAT6B KAT7 KATNA1 KCTD3 KDM1B KDM4C KDM5A KDM6A KHDRBS1 KIAA0319L KIAA1191 KIF16B KIF20B KIF2C KLHL24 KMT2C KMT2E KMT5B KPNB1 KREMEN1 KTN1 L3MBTL4 LACTB2 LARGE1 LARP1B LARP4 LARP4B LATS1 LCLAT1 LDLR LDLRAD3 LEMD3 LGR4 LIFR LIMK2 LIN9 LMBR1 LMF1 LNPK LNX2 LPAR1 LPGAT1 LPP LRBA LRCH1 LRCH3 LRP6 LRPPRC LRRFIP1 LRRFIP2 LRRK1 LSM14A LSM8 LYST LZIC MAD1L1 MAGI1 MAGI3 MAN1A2 MAP2K1 MAP3K13 MAP3K4 MAP4 MAP4K3 MAPK8 MARK3 MARK4 MBD2 MBOAT1 MCFD2 MCM3AP MCM6 MCTP2 MCUB ME3 MEF2C MEMO1 MET MGAT5 MGRN1 MGST2 MIA2 MICU1 MID2 MIER1 MIGA1 MIMS1 MINDY3 MIPOL1 MKLN1 MLLT3 MOB1A MPND MPRIP MROH7 MRPL47 MRRF MTA3 MTMR1 MTMR12 MTMR3 MTO1 MTRF1 MTUS1 MYCBP2 MYO1E MYO5B MYOCD MYSM1 N4BP2L2 NADK2 NAPB NAPEPLD NARS2 NAXD NBAS NCBP3 NCOA3 NCOR2 NDRG3 NECTIN3 NEDD4L NEK11 NEK4 NF1 NFIX NFX1 NFYB NHLRC2 NLK NMD3 NOM1 NOPCHAP1 NPEPPS NPHP1 NPHP4 NPNT NR1D2 NR2C2 NR5A2 NSD2 NSD3 NSMCE4A NSUN2 NT5C2 NUP153 NUP205 NUP54 NUP98 OGA OGDH OPHN1 ORC5 OSBPL9 OSTC OTUD4 OXCT1 PACSIN2 PAFAH1B2 PAK1 PALS1 PAN3 PAPOLA PAPSS1 PARD3B PARP4 PASK PATJ PBRM1 PCCA PCM1 PCMT1 PCMTD1 PCNX1 PCNX2 PCSK6 PDCD11 PDCD4 PDE3A PDE4D PDE5A PDE8A PDHX PDIA3 PDK1 PDS5A PER2 PEX1 PEX13 PFKFB4 PGAP3 PHACTR2 PHACTR4 PHC3 PHF14 PHF20 PHF21A PHF7 PHIP PHKB PHLPP2 PIAS1 PIAS2 PICALM PIGP PIK3C2A PIK3C3 PIK3R1 PIK3R3 PIP5K1A PIP5K1C PKP4 PLCE1 PLCG2 PLCL2 PLEKHH2 PLPP1 PLXNA2 PLXNC1 PMS1 POC1B POF1B POGZ POLE2 POLI PPA1 PPARG PPFIA1 PPFIBP2 PPIG PPM1D PPP6R3 PRDM2 PRELID2 PREX1 PREX2 PRIMPOL PRKACB PRKAR1B PRKCA PRKCB PRKG1 PRORP PROX1 PRPSAP2 PRR5-ARHGAP8 PRRC2C PRUNE1 PSD3 PSEN1 PSMA4 PSME3 PSME3IP1 PSME4 PTBP2 PTBP3 PTCD3 PTER PTGES3 PTK2 PTPN12 PTPN22 PTPN4 PTPRA PTPRK PTPRM PUM1 PWWP2A R3HDM2 RAB1A RAB27A RAB3IP RAB5A RAB6A RAB7A RABGAP1 RACGAP1 RAD18 RALBP1 RALGAPA2 RANBP17 RAP1B RAPGEF2 RASA3 RASGRP1 RAVER2 RBBP8 RBM23 RBM39 RBM41 RBM5 RBPMS REPS2 RERE RGS12 RICTOR RILPL1 RMDN3 RNASEH2B RNF13 RNF216 RNF217 RNF24 RNF34 RNGTT RPN2 RPRD1B RPS5 RPTOR RRAS2 RSF1 RSL1D1 RUNX1 RUNX2 SAFB SANBR SASH1 SATB1 SATB2 SBDS SBNO1 SCLT1 SCMH1 SDHA SEC11A SEC22A SEC31A SEC62 SEC63 SEL1L3 SELENOI SENP6 SEPSECS SERGEF SERINC3 SESTD1 SETBP1 SETD2 SETDB2 SF3B3 SFMBT2 SH3PXD2A SIDT1 SIN3A SIPA1L1 SIPA1L2 SIPA1L3 SKA3 SLC12A2 SLC15A4 SLC19A2 SLC22A3 SLC25A13 SLC25A26 SLC26A3 SLC4A4 SLC4A7 SLC7A6 SLC8A1 SLCO4A1 SLF2 SLMAP SMARCC1 SMC5 SMG1 SMOC2 SMYD3 SND1 SNX13 SNX2 SNX25 SNX27 SNX5 SNX7 SOBP SOD2 SORBS1 SOS2 SOX13 SP140L SPAG1 SPAG16 SPAG9 SPAST SPATS2 SPECC1 SPECC1L SPG11 SPG7 SPIDR SPPL2A SRP54 SRPK1 SSBP2 SSH2 ST7L STAG1 STAMBPL1 STIL STIP1 STK35 STK38 STK39 STK4 STON1-GTF2A1L STRN3 STX16 STXBP4 STXBP5 SUCLG2 SUCO SUSD1 SUSD6 SYNJ1 TAB2 TACC1 TAMM41 TANC1 TANK TARS3 TASOR TASOR2 TASP1 TAX1BP1 TBC1D1 TBC1D12 TBC1D22A TBC1D31 TBCD TBCK TBPL1 TCEA3 TCEANC TDRD3 TEP1 TET1 TET3 TEX2 TFEC TFPI TFRC TGFB1 TGFBR2 THADA THAP4 THSD1 THSD4 TIA1 TIMMDC1 TJP1 TLCD4 TLK2 TM7SF3 TMCC1 TMED2 TMEM116 TMEM131 TMEM135 TMEM245 TMEM268 TMEM38B TMEM59 TMEM71 TMOD2 TMPRSS2 TOLLIP TOP6BL TOPBP1 TOX TP53BP1 TPM3 TRABD2A TRAPPC6B TRIM37 TRIO TRIP12 TRMT2B TRMU TRPM7 TSEN2 TSLIG1 TSPAN15 TTBK2 TTC3 TTC33 TUBGCP4 TULP4 TYW1B UBA2 UBAP2 UBE2D2 UBE2F UBE2G1 UBE2Q2 UBE3A UBE3C UBE3D UBR4 UBR5 UCK2 UFSP2 UGGT2 UNC13B UQCC1 URI1 USP1 USP28 USP3 USP31 USP33 USP34 USP53 USP7 USP8 USPL1 UTY UXS1 VAPA VAPB VIL1 VIRMA VMP1 VPS13A VPS13B VPS13C VPS35L VPS37A VPS50 VRK1 VTA1 WDFY1 WDFY3 WDR20 WDR26 WDR37 WDR41 WDR7 WHAMM WWC3 WWP1 XPNPEP3 XPO1 XPO6 XPR1 XRN1 XRN2 YAF2 YAP1 YEATS2 YIPF6 YTHDC2 YTHDF1 YY1AP1 ZBTB35 ZBTB38 ZC3H12C ZC3H7B ZCCHC4 ZDHHC20 ZDHHC4 ZEB1 ZFAND4 ZFHX3 ZFPM2 ZFR ZFY ZFYVE1 ZFYVE16 ZFYVE26 ZMYM2 ZMYND11 ZMYND8 ZNF133 ZNF208 ZNF215 ZNF346 ZNF44 ZNF451 ZNF462 ZNF483 ZNF510 ZNF562 ZNF569 ZNF608 ZNF611 ZNF638 ZNF644 ZNF727 ZNF800 ZNF827 ZNFX1 ZW10
Column: 41598_2024_71465_MOESM8_ESM.xlsx-Table_S6_3-genesymbol_CIRCpedia

Genes (17): ADRA1A AHCY ARHGAP11A DACH1 FASN KIF18B KRTAP5-1 LEMD1 NUFIP1 PLEKHG4 PRKDC RIC3 SERPINA4 SH3TC2 SIM2 SPHK1 WNT5A
Column: 41598_2024_71465_MOESM8_ESM.xlsx-Table_S6_4-source

Genes (934): AARD ABCA3 ABCA5 ABCA6 ABCA8 ABCA9 ABCB11 ABCC1 ABCC8 ABCD2 ABI3BP ACADS ACAN ACAT1 ACOXL ACSM1 ACVRL1 ADAM28 ADAM33 ADAMTS12 ADAMTS19 ADAMTS2 ADAMTSL1 ADAMTSL3 ADCY2 ADCY5 ADD2 ADGB ADGRB3 ADGRL3 ADGRV1 ADH1C ADHFE1 ADORA3 ADRA1A ADRB1 ADRM1 ADSS1 ADTRP AFF2 AHCY AHCYL2 AICDA AJUBA AK4 AKAP19 AKAP6 ALK ALOX12B ALPI AMY2B ANGPTL1 ANGPTL5 ANK2 ANKFN1 ANKRD33B ANKRD35 ANKS1B ANO5 ANO7 AP3B2 APBA1 APCDD1 APOBR AQP8 ARHGAP11A ARHGAP20 ARHGAP36 ARHGAP44 ARHGEF25 ARK2C ARL14 ARPP21 ASAP3 ASPA ASPM ASTN1 ASXL3 ATAD3A ATCAY ATP11A ATP13A4 ATP8A2 ATP8B1 ATRNL1 AUNIP AXIN2 B3GALT1 B3GALT5 B3GNT6 B3GNT7 B4GALNT1 B4GALNT4 BACH2 BCAS1 BCL2 BEND4 BEND5 BEST4 BHMT2 BLK BMAL2 BMP3 BMP5 BMP6 BORA BRCA1 BRCA2 BRINP3 BTBD19 BTNL3 BTNL8 BUB1B BYSL BZW2 C10orf105 C13orf46 C16orf54 C16orf89 C1QTNF3 C1QTNF9 C1orf115 C20orf203 C2orf72 C7 C8orf88 C9orf43 CA12 CA4 CA7 CACNA1A CACNA1B CADM2 CADM3 CADPS CALB2 CAMK2B CAMP CASD1 CATIP CBX2 CCDC110 CCDC141 CCDC152 CCDC39 CCDC68 CCDC69 CCDC80 CCDC85A CCL19 CCL28 CCR10 CD163L1 CD209 CD36 CD48 CDA CDC20 CDC6 CDC7 CDCA5 CDCA7 CDCA8 CDH22 CDHR5 CDK5R2 CDK5RAP1 CDKL2 CDKN2B CDT1 CEACAM16 CEACAM21 CEBPB CELF5 CELF6 CELSR3 CEMIP CENPF CENPO CEP55 CERS1 CES3 CFAP157 CFD CHAD CHGB CHL1 CHODL CHRDL1 CHRNA1 CHRNA2 CHST5 CHST8 CHST9 CILP CKAP2 CKAP2L CLCA4 CLDN11 CLDN2 CLDN23 CLEC17A CLEC3B CLEC4F CLIC2 CLIC5 CLMN CLSPN CLU CLVS2 CMBL CMYA5 CNR1 CNR2 CNTN1 CNTN2 CNTN3 CNTN4 COL12A1 COL19A1 COL2A1 COL4A1 COL4A6 COL7A1 CORIN CORO6 CPA6 CPAMD8 CPAP CPEB1 CPED1 CPM CPNE5 CPNE7 CPXM2 CR2 CRYAB CRYZL2P-SEC16B CSRNP3 CTNNA2 CTNNA3 CTNND2 CTPS1 CTSG CTSV CWH43 CXCL12 CXCL6 DACH1 DAO DCANP1 DCLK1 DDIT4L DDX11 DDX27 DHRS11 DIAPH3 DIRAS2 DISP2 DMGDH DNAAF9 DNASE1L3 DPEP2 DPEP3 DPF3 DPH2 DPP10 DPY19L2 DPYD DSCAML1 DSEL DSG4 DSN1 DTNA DUSP14 DUSP26 EAF2 EBF1 EEPD1 EFCAB5 EFNA5 ELANE ELAVL4 ELOVL4 ENPP3 ENTPD5 ENTPD8 ENTREP1 EPB41L3 EPB41L4A EPHA1 EPHA4 EPHA7 EPHX2 ERCC6L ERN2 ESR1 ESR2 ETFDH EVPL EZH2 F13A1 F7 FADS6 FAM107A FAM135B FAM163A FAM3D FANCA FANCB FANCD2 FANCI FBXO32 FCGR3B FCRL2 FCRL4 FCRLA FDCSP FER1L6 FGF13 FGF18 FGFR2 FGL2 FHL1 FLT3 FMO5 FOLR2 FOXN1 FRZB FUCA1 FUT1 FXYD3 GABBR1 GABRG2 GAL3ST1 GALNT12 GALNT13 GALNT17 GCG GCNT2 GCNT3 GCSAM GDNF GDPD2 GFRA1 GFRA2 GGCT GGT6 GHR GINS1 GIPR GLDC GLIPR2 GLP2R GLYATL3 GNAL GNAO1 GNG7 GOLGA8M GOLGA8Q GOLGA8T GOLT1A GP2 GPLD1 GPR119 GPR12 GPR142 GPR174 GPRIN2 GREM2 GRIK2 GRIN1 GRIN2A GRIN2B GSDMC GSN GTSE1 GUCA2B GZMB H2AX H2BC15 H2BC17 HAP1 HAPLN1 HCN4 HDAC9 HELLS HHIP HIGD1A HJURP HMCN2 HOMER2 HOXB13 HROB HSD11B2 HSPA2 HSPH1 HTR4 HTR7 ICAM4 IFT56 IGF1 IGSF10 IGSF5 IL11RA IL1R2 IL6R INTS6L IRAG2 ITGB7 ITM2A JADE3 JAM2 KBTBD12 KCNA2 KCNA6 KCNB1 KCNB2 KCNC1 KCNH6 KCNJ6 KCNK2 KCNMA1 KCNQ5 KCNT2 KCTD12 KHDRBS2 KIAA0513 KIAA1549 KIF14 KIF19 KIF1A KIF20A KIF23 KIF5C KIF6 KIR2DL4 KIT KLF4 KLHL6 KLK1 KLK15 KLRC2 KLRC3 KNL1 KNSTRN KRT20 KRT222 KRT80 KRTAP13-2 KSR2 LAMA1 LDLRAD3 LEMD1 LGI3 LHFPL4 LIF LIFR LILRB5 LOC105376722 LPAR1 LRIT2 LRP1B LRP8 LRRC18 LRRC19 LRRC3B LRRN2 LTBP4 LUZP2 LY9 LYAR LYG1 LYPD8 LYVE1 MAP3K20 MAP6 MAPK10 MAPK8IP2 MATN2 MCM10 MCM2 MDFI MEGF10 MEI1 MEP1A METTL24 MFAP4 MFAP5 MGAT4C MIPOL1 MKI67 MLPH MMP28 MND1 MOBP MPP2 MROH7 MRTO4 MS4A2 MS4A4E MS4A8 MT1E MTHFD1L MUC12 MYO3A MYOM1 MYOM3 MYOT NAAA NAMPT NAP1L3 NBPF1 NCAM1 NCAPH NCR1 NDRG2 NDST4 NECAB2 NEGR1 NEK2 NELL2 NEU4 NEURL1 NEXMIF NFASC NFE2L3 NHERF4 NHLRC4 NIBAN1 NIBAN3 NICOL1 NKX2-2 NLGN1 NLGN4X NOL4 NOLC1 NOP2 NPAS3 NPY4R NPY4R2 NR0B2 NR3C1 NR3C2 NR6A1 NRG3 NSG2 NTN1 NTN4 NTRK2 NTRK3 NUDT12 NUGGC NXPE1 NXPH3 OLFM1 OPRM1 OTUD7A OXTR P2RX1 P2RX5 P2RY1 P2RY4 P3H2 PABPC1L PACSIN3 PAFAH1B3 PAICS PAMR1 PAPPA2 PARM1 PBLD PCDH11X PCDH15 PCDHA3 PCSK2 PCSK5 PDCD4 PDE1A PDE2A PDE3A PDE5A PDE6A PDE7B PDE9A PEBP4 PEG3 PER3 PFDN4 PGCKA1 PGLYRP2 PGR PHGDH PI16 PIGR PIK3C2G PIMREG PIRT PITX2 PKHD1L1 PKNOX2 PLA2G10 PLA2G2D PLA2G2F PLAC8 PLCE1 PLCL2 PLCXD3 PLEKHG4 PLN PNO1 PNOC PNPLA7 POLQ POU2AF1 PPARGC1A PPAT PPIL1 PPP1R12B PPP2R3A PPRC1 PRC1 PRKAA2 PRKDC PRKG2 PRKN PRR11 PRR19 PRR7 PRRT1B PSAT1 PSCA PSRC1 PTGDR PTK7 PTN PTPRCAP PTPRH PTPRN2 PTPRS PTPRZ1 PYCR1 RAB37 RAB39B RAB3B RAB3C RACGAP1 RAD18 RAD54L RASD2 RASGEF1C RBFOX1 RBM24 RCAN2 RCSD1 RECQL4 RELN REP15 RETNLB RETREG1 RGL3 RGS22 RGS6 RGS9 RHBDL2 RIC3 RIMBP2 RIMKLA RIMKLB RIMS4 RNF112 RNF125 RNF152 RNF43 ROR1 RORC RPGRIP1 RRP12 RSPO1 RSPO2 RTL5 RTN1 RUVBL1 RXFP1 RXRG RYR1 RYR3 SACK1D SBK3 SCARA5 SCG3 SCIN SCN11A SCN3A SCN3B SCN4A SCN4B SCN9A SCNN1B SCUBE1 SCUBE2 SDK2 SDR16C5 SECTM1 SELE SEMA3D SEMA3E SEMA3G SEMA6A SEMA6D SERPINA4 SERPINH1 SETBP1 SEZ6L SF3B3 SFRP1 SFTPA2 SGSM1 SH2D5 SH3GL2 SH3TC2 SHCBP1 SHISA8 SI SIAE SIDT1 SIGLEC6 SIGLEC8 SKA3 SLAIN1 SLAMF7 SLC11A2 SLC14A1 SLC16A12 SLC17A4 SLC1A2 SLC25A21 SLC25A48 SLC26A2 SLC26A3 SLC26A7 SLC27A6 SLC28A2 SLC2A1 SLC2A13 SLC35F1 SLC37A2 SLC4A10 SLC4A4 SLC5A6 SLC6A16 SLC6A19 SLC6A20 SLC7A1 SLC7A14 SLC7A5 SLC8A3 SLC9A2 SLCO2A1 SLCO4C1 SLIT3 SLITRK3 SMIM10L2B SMIM14 SMIM31 SMPDL3A SNTG2 SORCS1 SOX4 SOX8 SPAG5 SPARCL1 SPC25 SPHK1 SPHKAP SPIB SPINDOC SPINK5 SPTBN4 SPTLC3 SPTSSB SRL SRPX SSBP2 SSC4D SSTR1 ST6GAL2 ST6GALNAC1 ST6GALNAC6 STAB2 STC1 STIL STMN2 STOX2 STRA6 STUM STYK1 SULT1A2 SULT1B1 SUV39H1 SV2B SV2C SYNE3 SYNGR1 SYP SYT10 SYT2 SYT9 SYTL2 TAFA2 TARP TASL TBC1D16 TBC1D30 TCF7 TCL1A TCOF1 TDP2 TDRD10 TDRP TEAD4 TENM1 TENT5C TEX11 TGFBR3L TGIF2 THRB TICRR TIMD4 TLR5 TLR7 TMCC3 TMEM108 TMEM132A TMEM132B TMEM132C TMEM132D TMEM179 TMEM201 TMEM220 TMEM236 TMEM253 TMEM72 TMEM74 TMPRSS6 TMT1A TNFRSF13B TNFRSF13C TNR TNXB TOP2A TP53INP2 TPSAB1 TPSB2 TPX2 TRAIP TRANK1 TRHDE TRIM58 TROAP TRPM3 TRPM6 TSLP TSPAN7 TTLL6 TTLL7 TUBAL3 TUBB4A TUSC3 TWNK TXK TXLNB TXNIP UBE2QL1 UGT1A10 UHRF1 ULBP1 UNC13C UNC5D UNC79 USHBP1 USP2 USP51 UST UTP4 VARS1 VAT1L VEGFD VEPH1 VIP VIPR1 VIT VPREB3 VSTM2A VSX1 VWA3B VWA5A VWA5B2 VWC2 WDR17 WDR62 WDR90 WNT2 WNT5A WNT9A WSCD1 XKR4 XPO5 YPEL4 ZBTB7C ZC3HAV1L ZDHHC15 ZEB2 ZFP2 ZG16 ZIK1 ZNF132 ZNF135 ZNF239 ZNF257 ZNF385B ZNF415 ZNF418 ZNF43 ZNF471 ZNF536 ZNF540 ZNF568 ZNF578 ZNF625 ZNF626 ZNF695 ZNF793 ZNRF3
Column: 41598_2024_71465_MOESM8_ESM.xlsx-Table_S6_5-source

Genes (6): ADRA1A AHCY FASN PRKDC SPHK1 WNT5A
Column: 41598_2024_71465_MOESM8_ESM.xlsx-Table_S6_8-GeneSymbols

Genes (902): ABCA12 ABCA13 ABCB6 ABCC1 ABCC2 ABTB3 ACAN ACBD7 ACTL8 ADAM12 ADAMTS12 ADAMTS18 ADAMTS2 ADAMTS4 ADRA2C ADRM1 AGMAT AGT AHCY AJUBA AK4 AKR1C4 ALDH4A1 ALKAL1 ANKRD13B ANLN ANO1 ANOS1 APCDD1 APELA APLN APOBEC1 APOBEC3A APOLD1 AQP2 AQP9 ARHGAP11A ARHGEF19 ARID3A ARID3C ART3 ASB18 ASB9 ASCL2 ASF1B ASGR1 ASIP ASPHD1 ASPM ATAD2 ATAD3A ATAD5 ATG9B ATP11A ATP6V1C2 AUNIP AURKA AURKB AXIN2 AZGP1 B4GALNT4 BAAT BBOX1 BCL2L12 BGN BIRC5 BLM BMAL2 BMP7 BOLA2B BOP1 BORA BRCA1 BRCA2 BTBD16 BTBD19 BUB1 BUB1B BYSL BZW2 C2CD4A C5orf34 C6orf15 C9orf43 C9orf50 CA9 CACNG4 CAD CADPS CARD14 CATIP CBX2 CBX8 CCDC150 CCDC86 CCN4 CCN6 CCNA2 CCNB1 CCNB2 CCNE1 CCNF CCNO CCNP CCR8 CCT6A CDC20 CDC25A CDC25B CDC45 CDC6 CDC7 CDCA3 CDCA5 CDCA7 CDCA8 CDH3 CDK1 CDK5RAP1 CDR2L CDT1 CEBPB CEL CELSR3 CEMIP CENPA CENPF CENPH CENPI CENPN CENPO CENPW CEP55 CEP72 CFAP157 CFAP161 CFAP77 CFB CGREF1 CHAC1 CHAF1B CHEK1 CHI3L1 CHST4 CHTF18 CILP2 CIMIP2C CIP2A CITED4 CKAP2 CKAP2L CKMT2 CKS2 CLDN1 CLDN2 CLDN9 CLEC4E CLEC5A CLEC6A CLSPN CMSS1 CMTM2 CNBD2 COL10A1 COL11A1 COL12A1 COL1A1 COL1A2 COL4A1 COL5A2 COL7A1 COL8A1 COMP CORIN CPA4 CPAP CPNE1 CPNE7 CPXM1 CPZ CRYZL2P-SEC16B CSE1L CSF2 CSF3 CSMD2 CST1 CST2 CST4 CTHRC1 CTPS1 CTSV CXCL1 CXCL10 CXCL11 CXCL2 CXCL3 CXCL5 CXCL6 CXCL8 CXCR1 CXCR2 CYP19A1 CYP24A1 CYP2B6 CYP2W1 CYP4F3 CYP4X1 DACH1 DBNDD1 DDIAS DDIT4 DDN DDX11 DDX21 DDX27 DEFA5 DEFB4A DGAT2 DHCR7 DHDH DHRS2 DHX34 DIAPH3 DIO2 DKC1 DKK2 DKK4 DLEU7 DLX4 DMBT1 DNA2 DNAH17 DNAH2 DNAH5 DNMT3B DPEP1 DPH2 DRD2 DSCC1 DSG3 DSG4 DSN1 DTL DUOXA2 DUSP14 DUSP15 DUSP4 DUSP9 E2F1 E2F7 E2F8 ECT2 EEF1AKMT4 EEPD1 EGFL6 EIF3B EIF6 ELF5 EN2 ENC1 EPHA1 EPHA2 EPHB2 EPHX4 EPOP EPYC ERCC6L ESM1 ESPL1 ETV4 ETV7 EVA1A EVPL EXO1 EXOSC5 EZH2 F12 F2RL2 F7 FABP6 FAM111B FAM3B FANCA FANCB FANCD2 FANCI FAP FASN FBXO41 FBXW10B FCGR3A FCGR3B FCN3 FEN1 FERMT1 FEZF1 FGF18 FGF19 FGFR4 FGFRL1 FGGY FIGNL1 FJX1 FLVCR1 FNDC1 FNDC10 FOSL1 FOXC1 FOXM1 FOXP3 FOXQ1 FPR1 FPR2 FUT1 GABRD GALK1 GARIN5A GBP7 GBX2 GDAP1L1 GDF15 GDPD5 GGCT GINS1 GINS2 GINS4 GJB4 GJC3 GLYATL1 GOLT1A GPR143 GPR157 GPR3 GPR4 GPR75 GPSM2 GPT2 GRHL3 GRIN2B GRIN2D GSDMC GSTP1 GTF2IRD1 GTF3A GTSE1 GYG2 GZMB H2AC16 H2AC17 H2AC18 H2AC25 H2AX H2BC15 H2BC17 H2BC26 H3C12 HABP2 HAPLN3 HAS3 HASPIN HAUS6 HBD HCAR1 HCAR2 HELLS HENMT1 HILPDA HJURP HKDC1 HMGA1 HMGA2 HMGB3 HOMER1 HOXB8 HPDL HROB HSF2BP HSPD1 HSPH1 HTR1D IBSP IER3 IER5L IFFO2 IFITM1 IFITM3 IFT56 IGF2BP1 IGF2BP3 IGFBP1 IL11 IL13RA2 IL17A IL17D IL23A IL24 IL6 INHBA INHBB IQANK1 IQGAP3 IRX2 IRX3 IRX5 ISM1 JADE3 JAG2 KCNH8 KCNJ14 KCNJ15 KCNQ3 KCNS1 KHK KIAA1549 KIF11 KIF14 KIF18A KIF18B KIF20A KIF23 KIF25 KIF26B KIF2C KIF4A KIF4B KIFC1 KISS1 KLK10 KLK12 KLK6 KLK7 KLK8 KNL1 KNSTRN KPNA2 KRT15 KRT16 KRT17 KRT23 KRT32 KRT6A KRT6B KRT7 KRT75 KRT80 KRTAP5-1 LARGE2 LBP LDLRAD3 LEF1 LEMD1 LGR5 LHB LIF LIPG LMNB2 LMTK3 LOC105373989 LOC105375112 LOXL2 LPO LRP2 LRP8 LRRC10B LRRC15 LRRC8E LY6D LY6E LY6G6C LY6G6D LY6G6F LY6G6F-LY6G6D LYAR LYPD5 LZTS1 LZTS3 MACC1 MAD2L1 MAGEA12 MAP3K20 MAT1A MATN3 MCEMP1 MCIDAS MCM10 MCM2 MCM3 MCM7 MCM8 MDFI MELK MEST MET MEX3A MFAP2 MFSD2B MIOX MISFA MKI67 MKRN3 MLXIPL MMP1 MMP10 MMP11 MMP13 MMP3 MMP7 MND1 MOCS3 MRAP MROH6 MRTO4 MSX1 MSX2 MTBP MTHFD1L MUC5AC MYADML2 MYBBP1A MYBL2 MYC MYCN MYEOV MYH4 MYLK2 MYOM3 MZT1 NAMPT NCAPD3 NCAPG NCAPG2 NCAPH NEBL NEK2 NELFCD NEURL2 NFE2 NFE2L3 NICOL1 NKD1 NKD2 NME1 NME2 NMU NOLC1 NOP16 NOP2 NOTUM NOX4 NPC1L1 NPFFR1 NQO1 NR0B2 NR6A1 NT5DC4 NTMT1 NUDT1 NUF2 NUFIP1 NUSAP1 NXPH4 OBP2B ODAM OIP5 OLR1 ONECUT2 OR2B2 ORC1 ORC6 OSM OTOF OTX1 OXTR P4HA3 PABPC1L PACSIN3 PAFAH1B3 PAH PAICS PAK1IP1 PANX2 PAQR4 PARPBP PCDH17 PCDHA12 PCLAF PCSK9 PDCD2L PDPN PDRG1 PDX1 PEDS1 PERP PFDN4 PGC PHGDH PHLDA1 PHLDA2 PHYHIPL PIMREG PITX2 PIWIL1 PKMYT1 PKP1 PLA2G2F PLAGL2 PLAU PLEKHG4 PLEKHS1 PLIN2 PLK1 PLPP4 PLXNA1 PMAIP1 PMCH PNO1 PNPLA3 POC1A POFUT1 POLD2 POLQ POLR1G POP1 POTEF POU2F3 POU5F1B PPA1 PPAT PPEF1 PPIL1 PPM1H PPRC1 PRAP1 PRC1 PRDM12 PRKDC PROSER1 PRR11 PRR19 PRR7 PRSS1 PRSS2 PRSS22 PSAT1 PSMA7 PSRC1 PTK7 PTP4A3 PTTG1 PUS7 PYCR1 RAB5IF RAC3 RACGAP1 RAD18 RAD51AP1 RAD54B RAD54L RAE1 RAET1L RASA4B RASL10B RBL1 RECQL4 REEP6 REG1A REG1B REG3A RELL2 REN RFC3 RFX8 RGS16 RGS4 RIBC2 RIPPLY3 RNASEH2A RNF17 RNF182 RNF39 RNF43 RPL36A RPP40 RRM2 RRP1 RRP12 RRS1 RTEL1 RTKN RUBCNL RUMY4 RUNX1 RUVBL1 S100A11 S100A2 S100A7 S100A8 S100A9 S100P SAA1 SAA2 SACK1A SACK1C SACK1D SALL4 SAPCD2 SAXO5 SCD SELE SEMG1 SERPINA4 SERPINB3 SERPINB5 SERPINB7 SERPINE1 SERPINH1 SETSIP SF3B3 SFRP4 SFTA2 SGO1 SH2D5 SH3TC2 SHCBP1 SHH SHISA2 SHROOM4 SIM2 SIX1 SIX4 SKA1 SKA3 SLC11A1 SLC11A2 SLC22A11 SLC22A3 SLC29A1 SLC2A1 SLC2A12 SLC30A2 SLC35D3 SLC39A10 SLC4A11 SLC5A6 SLC6A20 SLC6A4 SLC6A6 SLC7A1 SLC7A11 SLC7A5 SLCO1B1 SLCO1B3 SLCO4A1 SMCO2 SMKR1 SMOX SNAI1 SNTB1 SORD SOX4 SOX9 SP5 SP6 SP8 SPAG5 SPATA25 SPATA33 SPC24 SPC25 SPHK1 SPINDOC SPP1 SPTBN2 SRCIN1 SRM SRPX2 SSC4D STC1 STC2 STIL STK31 STRA6 STRIP2 SULF1 SULT1E1 SULT2B1 SUV39H1 TACC3 TACSTD2 TBC1D16 TBC1D30 TBX15 TBX20 TCF7 TCFL5 TCN1 TCOF1 TDO2 TEAD4 TEDC2 TERT TESC TEX30 TG TGFBI TGIF2 TGM2 TH THBS2 TICRR TIMELESS TIMP1 TLCD3A TLX1 TMEM132A TMEM158 TMEM201 TMEM252 TMEM41A TMEM97 TMPRSS13 TMPRSS3 TMPRSS5 TNFRSF10C TNFRSF12A TNFRSF6B TNFSF9 TNNC2 TNS4 TOMM34 TOMM40 TONSL TOP2A TPBGL TPX2 TRAIP TRAP1 TREM1 TRIB3 TRIM16 TRIM29 TRIM71 TRIP13 TROAP TRPV4 TTBK1 TTI1 TTK TTLL10 TTLL4 TTYH3 TWIST1 TWNK TYRO3 UBD UBE2C UBE2S UBE2T UCN2 UGT1A6 UGT2B15 UHRF1 ULBP1 ULBP2 UNC5CL UNC93A URB2 UTP4 VARS1 VASH2 VEGFA VENTX VSNL1 VWA2 WDR4 WDR43 WDR62 WDR72 WDR90 WNT11 WNT2 WNT3 WNT5A WNT7B WT1 XIRP1 XKR5 XPO4 XPO5 XRCC2 ZAR1 ZBTB12 ZC3HAV1L ZNF239 ZNF280A ZNF367 ZNF695 ZNF750 ZNF878 ZNRF3 ZP3 ZSCAN10
Column: 41598_2024_71465_MOESM9_ESM.xlsx-Table_S7-RNAseq-gene-id-up

Paper: PMC11372121 (part 4 of 5)
